Paper: PMC12295294
Source: Rummagene, which extracts columns of genes from supplementary tables. Genes are given as human symbols even where the study used another organism, and not in the table's order.

Column: ijms-26-06598.nxml-Table_3-PIEZO1_Correlated_Gene
Genes (24): PCNT, NOD1, PKD1, NCOR2, PLCG1, POLE, PRDM15, PLEKHG2, STAB1, TECPR1, SHANK3, CEP164, AHDC1, ANKRD11, EHBP1L1, NPHP4, DENND4B, PLCB3, KMT2B, BCL9L, DGCR8, NLRP1, BAHCC1, ARHGEF1

Column: ijms-26-06598.nxml-Table_3-PIEZO1_Correlated_Gene_1
Genes (25): PPFIA4, DOT1L, DENND3, KMT2D, YEATS2, NOTCH1, LMTK1, MAP3K6, MAP3K12, PITPNM2, DIP2A, GRK2, PGS1, CPSF1, FHOD1, CROCC, ZNF335, FAM219A, MICALL2, PLEKHG5, HDAC7, MYO9B, SYNGAP1, TET3, EML3

Column: ijms-26-06598.nxml-Table_4-PIEZO1_-_correlated_Gene
Genes (24): SCOC, MKKS, NDUFA5, MOCS2, SKP1, ATP5F1A, ARL1, KGD4, RNF13, ATP5PB, NDUFB5, TSG101, MICU2, CHP1, ARL6IP1, NDFIP1, GHITM, NKIRAS1, MRPS35, SDHD, GABARAPL2, TATDN3, DNAJA2, ATP6AP2

Column: ijms-26-06598.nxml-Table_4-PIEZO1_Correlated_Gene
Genes (24): LAMTOR3, RTN3, TMEM9B, MED21, UQCRFS1, SUCLG1, COPS4, IDH3A, PLGRKT, LSM3, SC5D, SYS1, BPGM, IER3IP1, PAIP1, HCCS, VBP1, SRP9, ATP6V1E1, CIAO2A, PDHB, MDH1, PLEKHA3, SCAMP1
